Paper: PMC7417539
Gene lists read by software from the paper's tables and supplementary files (Rummagene). Names were converted to human gene symbols, whatever the organism studied; row order is not kept.

Column: 41598_2020_70540_MOESM1_ESM.docx-0-Gene
Caption: gene expression regulation. To understand the methylation level changes of the target genes, the GSE**1**  Supplementary file1
Genes (54): ABCC1, AGR2, AGXT, ARHGDIB, BIRC3, CASP4, CCL5, CD53, CES2, CIDEB, CLDN8, CORO1A, CRIP1, CX3CR1, FABP5, FCER1A, FCER1G, FCN1, FILIP1L, FUT3, HCLS1, HLA-C, HLA-DPA1, HLA-E, HOPX, ILF2, IMPDH2, LPGAT1, MS4A6A, MSL1, NCF2, NR1I3, P2RY13, P2RY14, PAPSS1, PECAM1, PON2, PROZ, PSMB10, PXDN, RAB31, RASSF2, RBM12, RBP4, RESF1, RPAP3, SEL1L3, SERPINA6, SKAP2, SLC46A3, SPRY1, TSPAN1, VOPP1, WNT5A

Column: 41598_2020_70540_MOESM1_ESM.docx-0-Gene_1
Caption: gene expression regulation. To understand the methylation level changes of the target genes, the GSE**1**  Supplementary file1
Genes (57): ACOT11, ANXA2, BHLHE41, C1QB, C1R, C1RL, C7, CAPN6, CASP3, CFB, CGA, CLEC4A, CLU, COL3A1, CXCL1, CXCL8, CYTIP, DCN, DEFB1, ETNPPL, EVI2A, FCGR2A, FKBP11, FLI1, FZD2, GABRP, HTR2B, HYAL1, IL33, IL7R, IRF8, KRT7, LCP2, MAP1B, MPHOSPH8, MRC1, MYOF, NMI, NXN, POSTN, PRC1, PSMB8, PTPRE, QPCT, RHOA, RPS3, SCRN1, SORD, SOX4, SRGN, STRA6, THBS2, TRIM16, TSKU, TUBA1A, UBE2J1, XBP1

Column: 41598_2020_70540_MOESM1_ESM.docx-0-Gene_2
Caption: gene expression regulation. To understand the methylation level changes of the target genes, the GSE**1**  Supplementary file1
Genes (57): ADCY7, ANXA1, APOBEC3G, APOC3, ARSF, BCLAF1, C3, CD163, CD3D, CDHR5, CHST15, CLEC7A, COL15A1, CPA3, CRISPLD2, CSF2RB, CST6, CSTA, CTSK, CXCL9, DHRS9, DIP2C, DSE, EFNB2, EVI2B, FCGR2B, FCHSD2, FN1, GAD1, GBP2, GHR, GPR18, HLA-DRA, IGSF6, IRF1, ITGAV, ITGB2, ITM2C, KNG1, LAMC2, LPCAT1, LTF, LY75, LY86, LYN, MARCKSL1, MED17, MGP, MMP7, MOXD1, MS4A4A, MYO1D, NELL1, POGLUT2, TPBG, TSPAN13, WFDC2

Column: 41598_2020_70540_MOESM1_ESM.docx-0-Gene_3
Caption: gene expression regulation. To understand the methylation level changes of the target genes, the GSE**1**  Supplementary file1
Genes (56): ACKR1, AEBP1, AOC1, BST2, C1S, CASP1, CD14, CD69, CD83, CFH, COL4A1, COL4A2, CYP27B1, DCK, DCLK1, DOCK2, EFHD1, F11, FHL2, FZD7, GZMK, IFI16, IL10RA, LAMA4, LUM, MNDA, PDGFRA, PDK2, PDLIM1, PRKCB, PROM1, PSMB9, PXMP2, RALYL, RCN1, RGS4, S100A4, SAMSN1, SELPLG, SERPINA3, SH2B3, SLC39A4, SLPI, STAT1, TES, TGFBI, TGM2, THY1, TLR1, TNC, TNFAIP8, TYROBP, VIM, VWF, YLPM1, ZNF652
